Gene lists read by software from the paper's tables and supplementary files (Rummagene). Names were converted to human gene symbols, whatever the organism studied; row order is not kept.

Genes (1388): NT5DC2 PDE12 RPL6 GTF3C3 ZFC3H1 SLC25A3 XPO1 SLC39A7 HSPBP1 ARAF WDHD1 CTPS2 PYCR3 MRPS6 ABCF2 NCBP3 HSD17B11 RNF40 RBBP4 EMC1 SNRPA1 PPA2 MRPS7 PPP2R5E RPS8 FBXO38 TMED2 PYCR1 PDIA4 CXXC1 AARS2 HSD17B12 RPL31 PUF60 CRKL MATR3 SPR FLNA DDX18 GCAT ARCN1 TAF15 MAPK14 TPI1 SMAD2 HSPH1 TRA2A PGAM5 PAPOLG POLE3 MCCC1 SREK1 FBXO22 NUP98 TMEM33 PITHD1 RANBP2 MCM4 IFT56 AIMP1 ILF3 EXOSC9 PAK4 KCTD15 SKIC3 AIMP2 SNX9 ATG7 ALDH1B1 NUCLEOLIN GABARAP C1QBP TRMT10C PRMT3 SMC3 CPVL PFAS KARS1 KRIT1 CKAP5 COPS3 MTHFD1 GTPBP1 CHERP ANLN GOT2 CPSF2 MRPS10 NAE1 HNRNPUL1 ACTN4 HSP90B1 RPN2 SDHB SF3B1 EXOSC3 TSN FTO HNRNPR CAT PPP2R5D RPL8 PPP2R5B CSTF3 ZCCHC8 EXOSC8 TLK2 RPL19 SEC22B LEMD3 PSMD11 POLR2D RPS29 ASRGL1 HEXIM1 TUBB MRPS25 LSM12 KHDRBS1 RPL10A HNRNPA3 EXOSC1 RPL15 CDC5L MRPS22 CMTR1 MAP4 IPO5 OSGEP AGK VDAC3 DNAJA2 DDX5 YTHDF2 BAG5 AP2A1 PPP2R5A CARS1 VBP1 MRPL21 ATXN2L RBM26 HELLS P3H4 SAP30BP EEF1D CDK4 THOC6 DUT RRS1 ISOC1 NUP54 AASDHPPT IWS1 RIOK1 FAM91A1 PPT1 MTA2 CFL1 XPNPEP3 HDLBP MCTS1 TRIM37 SIN3A NAT10 BCKDK PSMD1 RBM6 SRSF4 ARGLU1 MRPS12 SRSF5 PAXBP1 SUGP1 ACACA THOC2 SH3GL1 MTHFD1L LUC7L2 LMNB1 TFRC PNN SRPK1 TRMT61A AKAP8 KTN1 HSPA4L NDUFV2 XRN2 RPL18A RPL35 GBA1 ATP5MG PHB1 CYFIP1 RAB21 PDCD4 CD2BP2 MPP2 P4HB ANP32B NDUFB7 PTGES3 EPB41L3 BAG4 RBBP6 MIF NSUN2 SRP54 DARS1 RBM7 ATP5PO PRPF8 SF3A2 RPS16 PAICS RPL28 HSPA14 MICU1 ALDH5A1 WDR5 RPS6 SPIN1 TECR TSNAX MRPL1 GLMN ATP5F1C RARS1 CYB5B PLOD1 EIF4A1 ACTR3 C1orf35 ATP5MK NDUFA9 AMPD2 CISD2 SCO2 TOMM70 ARL8B PFKFB2 SUGP2 TRMT112 RAB18 INPP5K DAP3 NUMA1 AGGF1 PSMC2 FXR1 RPS27A AKAP8L RBM14 NSMCE4A ACADM ATAD3A MMAB RPRD1A PSMD12 NDUFB9 HNRNPDL TXN RAB14 RPL27 MRPL15 RPP40 WRNIP1 HDAC6 ELAVL1 RPL3 CPSF4 TRIM4 MRPS15 LSM14A DHX30 PPP2CA KPNA4 ATXN2 DCAF7 WDR33 ALDH16A1 CTBP1 EXOSC7 HNRNPA0 TMX1 UGGT1 YWHAE VAPB SEH1L POLDIP3 PARD3 GANAB SART1 HMOX2 MRPL11 CUL1 CCT8 MAPRE2 ANXA2 LIN7C PHGDH SNRNP70 SCPEP1 SLIT2 ACADVL RUVBL1 ASCC3 CCNK MCM3 OGT PIH1D1 DDX50 TBL3 RPL38 TSSC4 STT3B NOP58 RCN2 SEC11A WDR77 CORO1C ZC3H6 PPIF FASN TK1 HSDL2 AFDN PDIA6 COPS4 FECH RFC3 CORO1B WDR48 LANCL2 USP9X MRPS18B DDOST PLOD2 RRM1 CAB39 RPL36 ATP6V1C1 ABCE1 PDCD6IP RPP30 WDR82 PHB2 RAD50 SRM SLC1A5 SLC16A1 SRSF9 VIM LDHA BABAM1 CBR4 AUP1 PPAT CAD PPIL2 COPB1 IK PRPF19 CAPZA2 MRPS9 GOLGA4 RTCB DCD RAB5A CASP8AP2 TTC4 G3BP2 POLR1B KPNB1 CCT7 RABL3 DNPEP PRKAR2A TWF1 PRDX1 CKB PLOD3 PRPF3 STXBP1 USP7 HACL1 MRPL16 HNRNPL SCFD1 RBM34 TUBA1C DSP HSPE1 EIF2S2 SCCPDH GPX1 ADPRH MCAT MRPL43 RAB6A NUDT21 AP2B1 RPS7 SH3GLB1 NCSTN ZC3H18 CCT2 AGL POLR2E STK11IP ABI2 SLC25A6 SNRPD1 DNAJA1 CDKN2A PSMC3 ADSL U2SURP HMGB1 NUP43 DHTKD1 NUDT6 TUBG1 EIF3F RPL7A EMC2 KPNA2 CAP1 RPL9 COX7A2 MCM2 HNRNPF GNG12 CDC23 TRMT11 DLG1 HNRNPAB GDI2 RPL5 COXFA4 PRPF40A MSH2 IRS4 VPS29 MRPL19 NCAPD2 IARS2 COPS2 YWHAG PRKCSH PRDX3 RECQL PLD3 RPS25 MRPS11 GTF3C4 ASPH HSP90AB1 CAMK2D COX6C FKBP5 PSMB6 CSNK2A1 AQR POLR1F APMAP BCKDHB RPS11 RFC4 DLD LRP1 TOMM20 SF3B3 VPS11 SLC25A13 RPL35A PPM1G BCAP31 SKP1 KPNA3 PARK7 RPL32 MCM5 AP2A2 LENG8 SMAP1 NDUFA12 NDUFAF3 PSMC4 EIF3L VDAC2 CFAP20 EEF1E1 PIGT MCMBP RELA ATP2A2 KHSRP RPS10 GSTM3 DLAT RPLP0 NSF PPP1CC GRB2 ZRANB2 LETM1 PSMA2 HNRNPA2B1 COPS5 SRRM2 MRPS2 EIF4E MRPS26 SRSF3 CCNT1 CPSF7 IMPDH2 H1-4 SRP14 KIF2A H1-10 MRPL48 TKT CPOX VDAC1 CLTC IMMT OCIAD1 RCC1L SMC2 NUP153 SPTLC1 RBM25 MYBBP1A ALDH2 RPS26 LBR PSMA5 HNRNPH3 DCTN6 CTH STRBP TOMM40 WDR36 SLX9 NCAPG2 PRDX6 ATP5PB PSME2 BCLAF1 EIF3I ELOB WDR3 NOC2L DPM1 MRPS27 YBEY EEF1B2 NAMPT ATP1A1 SEC63 PM20D2 DNAJB11 H4C1 YME1L1 CKAP4 ATP5F1A SEC23A SDHA ADO RPL13 RAB7A TFIP11 ALYREF DLST PPP2R1B MRPL37 CSDE1 RPS17 FNTA RPL34 S100A9 RABGGTB NUDC NUP37 CAPZA1 SRSF7 IDH3A EIF6 EPHX1 MYO1D CHTOP ZC3HAV1 DDX17 NSDHL SSB ARMC8 SLC25A24 PPP3CA PPP1R9B GRWD1 PRPF4 STK38 UBLCP1 SLC25A1 MRPL38 MRPS21 RPS15 SPTAN1 DRG1 NSMCE3 RBM45 SET FAF2 RPL22 CKMT1A WDR11 SMC1A GLA EXOSC10 MRPL20 TARDBP HADHA CDH2 U2AF2 NSUN4 STUB1 COX4I1 VPS26B RAN DCTN2 GTF2I PSME3 SRPK2 HCFC1 PPP2R1A SRSF11 HSPA5 PSMD10 MOGS IGF2BP1 POLR2B MLEC WASHC4 KIF3A PSMD8 RBM8A MORF4L2 PRPSAP1 EIF3B POP1 EFTUD2 MRPL2 PPIL4 HNRNPK HMGCL PPIH YWHAB ENO1 SRP72 PTBP1 CPNE2 SNRNP40 DDX1 MAGOH ST13 SRP9 VARS1 DHX40 EIF2B2 DECR2 SMU1 YTHDC1 CDK7 VARS2 ZC3H15 LLGL1 PSMD2 KCTD1 LARS2 IQGAP1 PYCR2 RAB13 TPP1 NKTR DDX23 DPF2 HDHD3 UPF1 SLC3A2 FAM120A ESYT2 G6PD PRPF38B PPAN CUL4B ALKBH5 YWHAH KIF3B ACLY SF1 MDH2 KIF5B CTNNB1 TUBB4B DDX46 ALDOA PTPN1 SERPINH1 CAPN2 ATPAF2 BAG2 CPSF3 CANX DHX38 MAT2A MYL6 SARS2 SETD1A IPO11 POLR2H EIF3A NDUFA6 EEF1A2 RPS24 AP2S1 NKRF TMLHE NELFB DNAJC7 HSPA8 PSMC6 RPS12 CTNNA1 VPS39 PDHA1 H1-2 THRAP3 COLGALT1 PPP4R2 ACIN1 RPL27A TCERG1 PPP1CA CHMP1A CCT6A RPAP3 KDM1A YWHAQ EIF1AD TIMM50 EIF2S3 TMED10 AP1S2 CDK5 NUP214 SMCHD1 ARHGDIA TRIM25 PGRMC1 TMPO NUP50 SSR1 DDX42 ABCF1 TRMT6 ANXA5 RPS2 RUVBL2 ZNF598 PPP2R2A TRA2B MRPL45 SNRNP200 NAA15 SSBP1 ELP4 SFXN1 GSTP1 RPL26 SND1 ZC3H4 GMDS ESYT1 SRPRB PFKM RPS18 RPL11 RPL7 PHAX ZNF207 BZW1 UQCRFS1 AP3B1 NAP1L1 COPA CELF1 HDHD5 POLDIP2 CCAR1 GLUL DNAJC10 PUM3 NCKAP1 P3H3 NOP2 RFC2 RPS19 PDCD6 GNL3 ASH2L NDUFS7 MRPL47 GAR1 CPSF6 MKRN2 NIT1 DEK PIP5K1A CDK12 CDK5RAP1 RAD51C ATP6V1B2 STT3A GTF3C1 AGPS SMARCAD1 GSTM2 DIABLO VWA8 THOC1 RCC2 CDC16 HSPD1 IDH3B CNP ERCC3 KPNA6 SF3A3 TUFM MBD3 ZFR LUC7L3 CAPN1 DKC1 NUP107 ACTR1A MAPK3 CLPB NDUFS5 PSMA3 WASF1 MRPL3 MCCC2 CUL5 UBA1 ACSF3 RPS13 EXOSC4 NDUFA5 CDK9 EXOSC6 TPR THOC5 COPE RBM28 FARSA FUBP3 NUP85 DHX9 NOSIP GLRX3 P3H2 NDUFV1 PGK1 SKIC8 TAMM41 AHCY PPIB NARS1 MAPK1 SYNJ2BP RPS14 SEC24C YWHAZ NCOA5 PEPD GAPDH NUP160 CSNK2B SLC25A11 NDUFS2 DOCK7 PSMA1 HSD17B8 HYOU1 AIFM1 EPB41L1 OXSM RRM2 RANGAP1 CTR9 SERPINB6 BSG GAPVD1 RPL17 PSME1 HSPA4 PARP1 MCM7 ACTR2 TRIM28 HACD3 UQCRC2 PPIL1 RRBP1 UPP1 UFSP2 HNRNPA1 PDK1 CCNB1 CEP135 TCAF1 EIF5A PDHB CDC73 PSMD14 UQCRC1 RAD18 NEFM DDX21 SYNCRIP CCNH PJA1 CTNND1 GYS1 MRPS24 PRP4K DHX36 ILKAP FLII RPS5 SCRIB DARS2 SUPT6H NIPSNAP2 PDXK EIF3G CYB5R3 PPIA API5 LRRC1 ALDH3A2 CHCHD3 PFDN2 HSDL1 NAGK DNAJC19 SERBP1 DDX27 ZW10 ECSIT ATP5MF LYAR MTAP RPS15A NDUFA10 PDS5A PFKP POLD1 BOD1L1 EIF4B PPP4R3A CALU ZNF326 MRPS31 UPF3B ACAT1 PSMD13 OAT MRPS35 DDX41 NDUFB10 SNRPD2 NCBP1 USP5 RPL13A GCDH NFS1 USP39 SF3A1 CLNS1A CAPZB CDC27 PFN1 LSM2 FUCA1 INTS11 IARS1 SLC25A5 NOP56 GNB1 GART SNRPD3 RPS20 RPS3 TARS2 PTRH2 LUC7L COLGALT2 AK2 RHOA GPHN XRCC5 CALR SAFB RPS23 PRPF6 SFPQ FARSB SF3B5 PECR FBL NASP MCM6 RNMT CDK2 PELO RPL21 CCT3 ACOT9 SAMHD1 DCPS RBM10 PRDX2 AAAS CCT5 LSM11 RTF1 MEN1 AASS CCT4 RNF20 NUP155 PRDX4 LANCL1 PRKDC TRMU SRP68 CPNE3 HECTD1 FUS FABP5 DNAJC11 GSR NADK2 GNB1L SNX27 DNAJB6 ASNS RANBP1 TRIM33 XRCC6 RPL30 ECHS1 MAT2B FKBP8 PSMD6 MRPL39 FN3KRP PSMA6 ARF4 FNBP4 ACAD9 IPO9 LRRC47 IBA57 RBM15 WDR6 PKM DERA RBMXL1 DDX54 EEF1G EIF4A3 PDIA3 SACM1L SF3B2 PSMD3 PPM1B RPL29 TRAP1 ATP6V1E1 PSMA4 ACOX1 NONO ECI2 CNOT1 TXNDC5 NCBP2 SUPT5H EIF3E MRPS5 ATP6V1D SCARB2 EPRS1 ATP5ME ELP3 PRPSAP2 RPA1 NIPSNAP1 NOLC1 PFKL ISCA1 PSMB7 ACSL3 AHCYL1 CPSF1 FAM120C WDR26 GLUD1 LDHB SON VPS26A LRPPRC GMPS DR1 PSMC1 KCTD6 EIF3D RPS3A ADAR SLC25A12 METTL1 TARS1 PIP4K2C BUB3 PBDC1 DDX3X AP2M1 THOC3 MVD NUDT16L1 NXF1 SPTBN1 SNW1 CACYBP ALDH7A1 RPL37A CAND1 PSMB2 SNRPF RPN1 NACA PLS3 DYNC1H1 PDK2 GEMIN5 MYH10 CARM1 NUP133 HAT1 CLUH RPSA RAB2A DIS3 ACOX3 PRTFDC1 RPS9 ERP44 DDX39A PAAF1 CS SNRPA SNRPB2 MRE11 HNRNPU PSMC5 RALY RPL12 HPRT1 RBM33 MRPL22 IGF2BP3 GPS1 DNAJB1 ACTN1 JUP RPS4X SLC25A4 GIGYF2 HDAC1 DCTN1 CTTN NUP188 MTHFD2 NOA1 RRM2B NAA30 CSTF1 CSK KRI1 CTNNBL1 ACTL6A NPM1 RFC5 PRPF31 SRSF10 SRSF1 RAB1B ERAL1 PSMB4 ANKRD54 LIN7A MRPS23 MRPS34 CALM1 ATP5F1B PTCD3 PPP2R5C NDUFS1 MTA1 DSG1 UCHL5 TOE1 RPL18 GMPPA RPL4 HNRNPUL2 GLDC ATP6V1A ANP32A VCP RPL23A PFN2 HADHB ERCC2 PRMT1 P4HA1 BCAS2 AFG3L2 LARS1 STOML2 MRPS16 EEF2 AP1B1 VPS16 NCAPG MFGE8 ACP6 TNPO1 KIF3C RBBP5 GFM1 PAFAH1B1 BCAT1 RSL1D1 UBE2S HSPA9 PPP4C PIP4K2A ATP6V0D1 SF3B6 RPL14 TP53RK POLR2A ELP1 CASP6 HSD17B10 PPP5C DDB1 CASC3 HNRNPH1 CSE1L SRSF2 UBASH3B GRPEL1 FANCI RPL24 MDN1 DDX6 KHDRBS3 PDK3 CTPS1 PRDX5 RACK1 DYNLL1 RBM4 ETFA KPNA1 WASF2 ILF2 HSD17B4 RBMX NDUFS3 EIF4G1 CTBP2 MYH9 HCCS SAP18 DHRS7B TCP1 DHX15 HNRNPM NDUFB4 NAA10 PYGL FARS2 PPP6R3 EMD CYB5A RAB5C SEC23B HDGF VPS35 EXOSC2 HUWE1 HSP90AA1 COPRS SHMT2 EPB41 POR RBM39 LYRM7 ACBD3 TOMM22 ISOC2 SAFB2 RPL23 SART3 CSNK2A2 PRMT5 ALDH18A1 HNRNPD SRSF6 SMC4 CIAO2B COIL TP53 ARRB2 MSH6 RPLP2 PITRM1 PRPS1 COPB2 TPP2 DCXR PSMA7 XAB2 EIF3H TFB1M CARNMT1 ATP5MJ HNRNPH2 TIPRL IMPDH1 TUBGCP2 OPA1 PIP4K2B GTF3C5 RPL10 DNAJA3 SEC13 EIF2B1 PPA1 COA3 GRHPR MRPS28 NUDT5 STRAP RBM17 MFAP1 HBS1L KCTD12 CPT2 ZC3H11A DNAJC8 FBXO10 FIP1L1 RPUSD3 IPO7 ZNF830 ABCD3 YEATS4 PSMC3IP TIMM44
Column: 41467_2018_4142_MOESM4_ESM.xlsx-Limma_results_color-Unnamed_1
Caption: Supplementary Data 1

Paper: PMC5923425
